Paper: PMC3715497
Source: Rummagene, which extracts columns of genes from supplementary tables. Genes are given as human symbols even where the study used another organism, and not in the table's order.

Column: pone.0069768.s004.xlsx-Sheet1-symbol
Caption: and 48 (15 of which were SL related) were present in the IU comparison (**Table S4**)  List of 48 learning genes found in the IU significant genes. (XLSX)  Click here for additional data file
Genes (46): ADORA2A, ARC, ASIC1, CAMK2A, CASP3, CD47, COMT, CREB1, CREM, CRH, DLG4, EGR1, EPB41, GABRB3, GJB6, GRM7, GRP, HIF1A, HOMER1, HRH3, IGF1, ITM2B, JUNB, KCNAB2, KLF9, LEPR, LNPEP, LRRC7, MARCKS, NCAM1, NXPH3, PAX6, PPP3CA, PSEN2, RELA, RIC8A, SLC11A2, SLC6A3, STRA6, TACR1, TIMP3, TNC, UNC13C, VEGFA, VLDLR, VPS26A

Column: pone.0069768.s003.xlsx-AY_86_learning_genes_found_in_I-symbol
Caption: genes 86 (30 of which were SL related) were present in our AY comparison (**Table S3**)  List of 86 learning genes found in the AY significant genes. (XLSX)  Click here for additional data file
Genes (86): ACAT1, ADAM2, ADCY3, ADRA1D, AGA, APOD, APOE, ARC, ARSA, ATP1A2, AVP, BDNF, CACNA1G, CAMK4, CAMKK2, CCL3, CDK5R1, CNTN2, COMT, CREM, CRH, CRHBP, CX3CR1, DOC2A, DRD5, EGR1, EIF2AK4, FMR1, FOS, GAL, GLP1R, GM2A, GRID2, GRM1, GRM4, GRP, GUSB, HOMER1, HTR2A, HTR2C, JUNB, L1CAM, LEPR, LRPAP1, MAN2B1, MAPK3, MAPT, MARCKS, NDN, NFASC, NFKB1, NLGN3, NPTX2, NR3C1, NR4A2, NRCAM, NREP, NTF3, PARK7, PCP4, PDE11A, PPT1, PRKAR2B, PRKCG, PSEN2, PTEN, PTPRF, PTPRN2, QPCT, RCAN2, RELA, RGS14, S100B, SLC11A2, SLC6A9, SNCA, SOD2, SRR, SST, STS, SYNJ1, TAC1, THRB, TNC, VEGFA, VLDLR

Column: pone.0069768.s003.xlsx-Sheet1-symbol
Caption: genes 86 (30 of which were SL related) were present in our AY comparison (**Table S3**)  List of 86 learning genes found in the AY significant genes. (XLSX)  Click here for additional data file
Genes (84): ACAT1, ADAM2, ADCY3, ADRA1D, AGA, APOD, APOE, ARC, ARSA, ATP1A2, AVP, BDNF, CACNA1G, CAMK4, CAMKK2, CDK5R1, CNTN2, COMT, CREM, CRH, CRHBP, CX3CR1, DOC2A, DRD5, EGR1, EIF2AK4, FMR1, FOS, GAL, GLP1R, GM2A, GRID2, GRM1, GRM4, GRP, GUSB, HOMER1, HTR2A, HTR2C, JUNB, L1CAM, LEPR, LRPAP1, MAN2B1, MAPK3, MAPT, MARCKS, NDN, NFASC, NFKB1, NLGN3, NPTX2, NR3C1, NR4A2, NRCAM, NREP, NTF3, PARK7, PCP4, PDE11A, PPT1, PRKAR2B, PRKCG, PSEN2, PTEN, PTPRF, PTPRN2, QPCT, RELA, RGS14, S100B, SLC11A2, SLC6A9, SNCA, SOD2, SRR, SST, STS, SYNJ1, TAC1, THRB, TNC, VEGFA, VLDLR
